Paper: PMC10322713
Source: Rummagene, which extracts columns of genes from supplementary tables. Genes are given as human symbols even where the study used another organism, and not in the table's order.

Column: 41586_2023_6173_MOESM1_ESM.pdf-4-Unnamed_0
Caption: CPC Phase I assemblies includes 68 samples sequenced to an average depth of 28.82× (**1**)  This file contains the current complete list of members of the CPC and Supplementary Methods, References, Tables 1–26 and Figs. 1–22 (see contents page for details)
Genes (66): LGALS9C, OR52E5, GOLGA6L6, PGA4, GAGE12E, TAF11L4, USP17L7, SLX1B, EIF3C, SPAG11B, CTAGE8, NBPF19, TCP11X2, ZDHHC11B, TBC1D3G, SERF1B, TRIM64B, PSAPL1, OR11H12, GAGE12H, GOLGA8K, DEFA1B, AMY1C, KCNJ18, MBD3L3, NPIPA2, GOLGA8G, H2AC21, GOLGA8R, CCL4L2, CT45A5, GOLGA6L4, PPIAL4D, OR52E4, TRIM49D2, LIMS4, OR11H1, CTAGE4, TRIM77, USP17L22, SPANXB1, PRAMEF15, FOXD4L4, GAGE2A, H3C14, NXF2B, CEL, H2BC21, AMY1B, ELOA2, HCAR2, USP17L8, LRRC37A2, PNMA6A, OR2A42, GAGE12B, COX5B, GSTT4, PWWP4, OR4N2, NPIPA8, SSU72L2, GOLGA8N, OR8U1, TBC1D3E, POTEM

Column: 41586_2023_6173_MOESM1_ESM.pdf-5-Gene
Genes (69): MPV17L2, OR4L1, SMPDL3B, TP53TG3D, GPR148, TMEM191B, ANKRD65, FAM236D, BOLA1, ARHGAP11A, SULT2A1, OR5F1, OR51A2, OR4K13, TRIM49C, SPDYE13, SACK1G, DGCR6, HSPA6, ZNG1E, ZNF92, PRAMEF9, H2AB1, FCGR3A, SLC16A8, OR2Z1, TAF11L6, PRAMEF2, CT45A3, RBMY1E, NBPF15, USP17L17, GRAPL, OR4A16, FAHD2A, OR10AG1, TNFRSF6B, ZAP70, PGA5, ORAI2, TBC1D3D, CXorf51B, KIR2DL3, OR5D18, OR5L1, FAM178B, CRLF2, HBA2, PRAMEF4, TAF11L13, LILRA5, C8orf33, TSEN34, TAF11L9, SCGB1C1, DEFA5, MAGEA3, USP17L25, PRAG1, OR4C13, LRWD1, OR5D14, CD99, TAF11L8, GZMM, ADGRE1, OR4C15, GAGE12F, SMN2

Column: 41586_2023_6173_MOESM1_ESM.pdf-5-Gene_1
Genes (72): FAHD2B, PRAMEF27, SCG5, AURKAIP1, OR5I1, MAGEA2, SEMA4C, OR4C16, H3-7, HNRNPCL3, IZUMO2, FAM86B2, TBC1D3K, USP17L13, FAM246A, NDUFA3, TSPY1, ALKBH4, FAM110C, TBC1D3L, TAF11L3, CSAG3, OR4K15, RPIA, USP51, OSCAR, C2orf92, MRPL20, SLC5A10, TAF11L11, ZNF468, DDTL, OR5D13, OR5W2, OR4A5, MAGEH1, FOXD4L6, SPDYE6, LIMS3, CHRFAM7A, PRAMEF26, USP17L19, TRIM43B, GOLGA6L9, SSX2, OR5D3, ZNF658, C4B, HIC2, OR2T29, USP17L10, CCNL2, SYT15, TFPT, PRODH, OR4K14, CATSPER2, MAGEA6, OR5L2, POTEJ, OR4A15, GTPBP6, PRPF31, ANKRD36B, ERV3-1, GOLGA6C, OR4C12, TAF11L7, CTAG2, TRIM51G, FAM236B, OR5D16

Column: 41586_2023_6173_MOESM1_ESM.pdf-6-Gene
Genes (68): APOBR, CCDC74B, LIME1, ZNF14, HSFX2, EHD2, NBPF11, MTMR10, AMY2B, EPHA8, MAPT, LILRB3, ARHGAP11B, OR2V2, FOXD4L5, NDUFAF8, VAMP7, OR6B1, OR8J3, PIAS2, CT47A10, RUMY2, EMB, MAGEA12, PRRT4, CCRL2, DHRS11, PCDHB16, CNNM4, RIMBP3, CYP21A2, ZNG1F, IL9R, FGFBP1, OR56A3, NUTM2B, BTN3A1, ANTXRL, NMB, GUSB, CRYM, CLDN23, OR2F2, ANKRD39, MYO19, FAM9A, DAP3, NOTCH2NLC, DHRS4L2, H3Y1, EIF3CL, ATAD3C, OR8H3, OR5AS1, DEFB1, YTHDF1, GGNBP2, BIRC7, CLN3, MRM3, PDXDC1, GOLGA6L22, OR2A4, CDK11B, IGSF6, RUMY4, DEFA4, OR5T2

Column: 41586_2023_6173_MOESM1_ESM.pdf-6-Gene_1
Genes (67): EML2, NAALAD2, ASL, ANKS4B, OR4K17, CRX, XKR8, HNRNPCL1, LILRB5, PTCHD1, FOLH1, CNNM3, MT4, IL40, CCDC116, ZNF117, ETDC, OR8K5, OR2F1, CYP2C9, ANXA8L1, CT55, OR11H2, DHFR2, LMAN2L, H2AB2, OR2V1, DDIT4L, PCDHB8, ARFRP1, OR5J2, LOC102724197, IL27, NUPR1, OR8I2, ANKRD36, KANSL1, DEFA6, DMRTC1B, PIGW, CCR5, MRM1, CSAG1, CHORDC1, DHRS2, NOP53, RNPC3, FAM90A9, BFAR, CDC34, GSPT2, NBPF4, ACTL9, NECAP2, CLEC4G, RUMY3, OR56A5, BSPH1, ELSPBP1, FAN1, MAGEA2B, PGBD2, EIF2AK3, OR5T3, OR8H2, FOXI3, RPL35A

Column: 41586_2023_6173_MOESM1_ESM.pdf-7-Gene
Genes (71): CACNA1B, BBS5, TRIML1, TPRX1, YDJC, SGCA, B4GALT7, ZNF705G, CA4, AKAP5, ATP12A, CALY, BTN2A2, USP17L4, CCL2, TMEM131, AMER2, ALG10, ASS1, ZNF138, TRIM49B, SPMIP9, ARL14EPL, ZNF333, CCNB1, BDP1, CHCT1, ATP13A2, RPS17, CAPNS2, SEC22B, ACTRT2, AGPAT2, C2, TAF11L14, BICRA, STH, CCDC125, SYNGR2, SSU72L3, ZBED1, C8orf58, CCL7, RPS10, C13orf46, SPANXN5, BHLHA9, ADAMTS10, CBR1, BTN1A1, BTN3A3, ALPK3, C2CD4C, ZSCAN2, ABHD17A, CCKBR, AURKA, VWDE, ATF7, SHOX, TMC8, ALPG, ACP5, CASP5, ACAP3, SCCPDH, AQP12B, ANKRD20A1, AJUBA, AMY2A, USP17L11

Column: 41586_2023_6173_MOESM1_ESM.pdf-7-Gene_1
Genes (70): SPDYE21, TEX38, ALG10B, USP17L15, TMSB15A, TPSB2, CCL11, ARGLU1, C22orf39, AMER3, ACBD4, STRC, ACADVL, TMEM106B, ABT1, ZSWIM9, BEST2, B3GALT6, AKAP17A, USP17L1, CASS4, BHMT, SELENOW, YY1AP1, ZNF273, CABP5, ATP6V0E2, ARMCX5, RPS12, ASXL1, SSU72L4, CCT6A, C8orf74, BDH1, ADAM30, SH2D2A, C1QTNF12, VMA22, ALPP, VWA1, CCN5, PRMT2IP, TRIM64C, CAPNS1, NICOL1, SDF2L1, SLC2A4RG, BTN2A1, BTN3A2, RPS9, CASP1, TBC1D3I, ZNHIT3, ZNF33B, ALPI, WDR73, CALML5, CCDC17, ADAMTSL5, BAHD1, ACSM2B, ATF7-NPFF, ATP13A1, BRD9, ZGPAT, TAF11L12, C11orf42, CCL3, AGPAT5, ANGEL1

Column: 41586_2023_6173_MOESM1_ESM.pdf-8-Gene
Genes (72): EFNA2, CPAP, DEF8, CDR2, CSNK2A2, CT45A7, DDX51, CFAP20, DGCR2, CFHR1, FMC1, FCER1A, FAM153A, CEBPD, CUEDC2, ERVV-1, DEFB105A, CCT8L2, CFL2, FAM240C, EPPIN, EIF5A2, DYRK4, F3, COL6A1, COL9A3, DARS2, FUT1, DHRS4, ECEL1, FSCB, FOXD3, FAM3A, CELSR2, CNIH1, CHCHD2, CKMT1B, CYP2A6, DPF2, EAPP, CD276, DNAAF3, CHST14, FGFBP2, ELOB, EXOC3L1, CLTCL1, SACK1E, DCUN1D4, CES3, EHMT2, FAM209B, CRIP2, CRHR1, FRG2B, CPLANE2, DHH, FBXO42, FAM193B, FASTKD1, CDK7, ERI1, CGRRF1, CENPVL3, EPHB3, CHMP2A, CD1B, CDC16, EEF1A2, CHAC2, DCAF16, CFAP45

Column: 41586_2023_6173_MOESM1_ESM.pdf-8-Gene_1
Genes (71): ELMO3, CRCP, CHAMP1, EID3, COL1A1, CD2BP2, CELA3B, DOK3, CTLA4, CYP46A1, CENPH, EGFL7, DXO, CGB2, FNDC10, CLDN5, EEF2K, FAM90A26, ERF, CFAP126, FAM50A, CFAP410, CD177, CINP, FGF21, CES1, CENPL, CDKL4, FAM209A, FLII, FUOM, CRIP1, DEFA3, COX7A1, FAM107A, FBXL15, DBNDD1, EPN1, FCGR1A, DCTD, CFB, CDC45, CFHR4, MIMS2, CD1E, CSTF1, DECR2, FBXW10, ZFTRAF1, ESS2, FRMD8, CSAG2, DGKE, FHIP1B, FAM25G, FOXL3, CHMP1A, CNGA4, CHRAC1, COL6A2, FUZ, DEFB126, CEACAM6, EDEM2, EYA3, DHX36, EBAG9, E2F4, DDX41, ERLEC1, DHODH

Column: 41586_2023_6173_MOESM1_ESM.pdf-9-Gene
Genes (68): MRPL52, HAUS4, HHIPL1, METTL26, LPCAT2, JOSD2, GALE, LIG1, KLHL40, GDF2, LRRC75B, HYPK, GABRD, GCNT7, GPR65, LOXL1, LMBR1L, KLHDC7A, IFNL3, HSBP1L1, H2AC11, LRRC56, KCTD5, MRPL28, MIEF2, GOLGA6D, HBQ1, HSPA1B, KIF5B, LSM2, LAGE3, MCM4, MAP3K12, MATN1, METTL9, HILPDA, GPR12, LSS, HSPA2, MAGEA1, KCNK15, GTF2IRD2B, IZUMO1, KAT14, GSC2, HEXIM2, KPTN, H2BW2, GGTLC2, KLK6, MMP9, MMP14, HMGN4, GMFB, GSTA5, MC1R, GET4, MAPK3, LCN15, LMNTD2, INSYN1, FZD2, LAPTM5, HDHD2, ISLR, IMP4, GPRASP2, MPG

Column: 41586_2023_6173_MOESM1_ESM.pdf-9-Gene_1
Genes (68): IER3IP1, GPER1, HIC1, MAPK1, KCNF1, HSPA1A, JUP, KLHL41, HDGFL1, MRPL40, KLK7, KRT18, KCNT1, MAGEA11, G6PD, IMPDH1, LCE2D, MCRIP2, LRRFIP2, HRAS, IGLL5, KLHL20, GGTLC3, GDPD3, JMY, LONRF1, GSX1, DRC4, LSM8, KCTD7, KLF13, METTL2B, GADD45B, LILRB2, GTF3C6, LRRC66, GPRASP1, LPAR2, HTR6, GDF10, LHFPL4, GMIP, KGD4, MBD3L5, HIRA, MOK, INTS14, GSTA3, GGT5, HEXIM1, HBA1, LYPLA2, GPR42, HSPA1L, LRP10, MIER2, MMP2, H3Y2, LMNB2, MARVELD2, LAIR1, H2BC18, ISLR2, MCCC2, GREM1, HHATL, MFHAS1, MPV17L

Column: 41586_2023_6173_MOESM1_ESM.pdf-10-Gene
Genes (76): PPIAL4G, OR1I1, ORM2, NBPF10, PRH2, MTMR6, NFAT5, PARN, OR4X1, PLCXD1, PLK5, NSUN3, MZF1, NBPF20, OR5M8, NPFF, OR5T1, PPIL2, P2RX1, NPIPB9, POLR3E, OR13J1, OR8K3, PRSS27, PRDM7, PCNA, OR5AP2, OR2A14, NUP58, OR13F1, OR4F15, OCLN, OR5M1, NKTR, ODF2L, MTHFD1, PPDPF, NOP14, OR4A47, NELFE, PRG2, PDLIM7, PRAP1, PPP1R36, NAPA, OR52L1, OR2T3, PKP3, PSG8, PRAMEF1, OR8J1, PRAMEF25, PDCD1, NFKB2, OR5M11, NMI, PGLYRP1, OR4C3, P3H4, OPN1MW3, OR1F1, PHKG1, OR4N5, PITHD1, NPIPB3, PLIN4, OR2A25, PET117, MYBPHL, PML, NQO1, NOBOX, NUTM2D, PRMT5, PLA2G4C, PSG6

Column: 41586_2023_6173_MOESM1_ESM.pdf-10-Gene_1
Genes (75): PLCD3, NPTN, PIM3, PCSK4, MYEOV, PLXNA3, ASPNAT, OR1E1, NOC3L, CIMAP1D, NOTCH2NLR, PRB1, PRDX3, OR4B1, OR10A6, NFILZ, PPIAL4C, OR2A2, OR4S1, P2RX3, OR5M9, MTLN, NKD2, NPHP1, NSUN5, OR4X2, OR8H1, PRAMEF5, PLIN5, OR1G1, OTOA, OR8U3, PRG3, PSD, OR2A5, PEX26, PSG7, PDX1, PIWIL3, PPP1R3B, OR13G1, PSPH, NBPF6, PRR33, PRAMEF14, OR8K1, OR2A12, NPIPB6, OR5M10, PLGLB2, NME8, PDF, OR2T34, NOB1, PLA2G10, NUTM2G, NBPF14, NRGN, OR56A4, PABPC3, PPIAL4H, NEU1, OR4F6, PARP8, PPM1F, PNMA6F, OR5AR1, OR5M3, MZT2A, PRKDC, NUPR2, ODAPH, OR4C5, POU4F1, PGM5

Column: 41586_2023_6173_MOESM1_ESM.pdf-11-Gene
Genes (62): SLC43A3, RTP5, RBM28, SLC30A5, SOS2, TIMM13, RNF223, TARM1, RGCC, SPATA21, RBMY1D, RIF1, SLC52A3, RNF112, SLC27A5, ROGDI, TEX50, PSRC1, SNURF, SAMD10, SEC22C, STING1, SURF1, SDR42E2, SPATA31D3, TBC1D21, SZRD1, SKIC2, REXO4, SULT1A2, DDI2, SPACA5B, SHC2, SMCR8, THY1, RNASE2, PUSL1, TCFL5, RAD17, SLC6A2, SERPINA12, SLC25A1, SPRR2D, RAB12, TZMP1, REEP6, SFXN4, SS18L2, RHBDF1, SSX4B, SPN, TAF9, SBK1, RASSF7, TKTL1, SPDYE16, SERPINA5, PTPN18, STKLD1, SURF4, TEDC1, SARS1

Column: 41586_2023_6173_MOESM1_ESM.pdf-11-Gene_1
Genes (62): TIGD3, TEX13A, PTK6, RPEL1, RDH16, TDRD1, TARBP2, SPMAP2, SMIM10L2B, PTPN20, SERINC4, SHMT1, SRRM2, RILPL2, SGCB, SLC8A2, SOX7, TBC1D3F, RNF17, SLC28A1, TAS2R13, SDF4, SYDE1, SETD4, SBDS, SPATA33, RAD51AP1, RNF227, SLC35E2B, SUMF2, SPATA18, SAPCD1, SURF2, SEC11A, SPATA31A3, TMED9, RTF2, RFLNB, SPPL2C, TACSTD2, STOML1, SSRP1, SLC5A2, SLC25A45, RBM43, WHR1, RHOF, STAR, SOHLH1, RNASE3, RGPD4, SLC44A4, RABGEF1, QPRT, SPIDR, SERPINA4, TIMM22, RUSF1, REM2, SMPD4, SLC10A3, RBM23

Column: 41586_2023_6173_MOESM1_ESM.pdf-12-Gene
Genes (51): TMEM191C, ZNF680, TUBAL3, ZFAND2A, UBL4A, TRARG1, ZFP82, ZBTB1, TRIML2, VCPKMT, ZNF449, TUBA3C, TRIM28, ZNF799, TNFAIP6, TSSK2, ZNF839, TMEM230, UCN3, ZNF217, ZNF558, USP32, ZBTB47, ZNF324, TRIR, XAGE5, TMEM248, TPGS1, ZNF146, ZNF592, ZNF716, TMEM158, TOP3B, TNFRSF4, VWCE, WFIKKN1, ZNF75D, VSTM1, TMEM121, VPS37D, UGT2B28, TVP23B, ZNF736, ZBTB25, ZNF511, USP17L2, ZNF101, USF1, TNNI3, USP17L29, TRPM1

Column: 41586_2023_6173_MOESM1_ESM.pdf-12-Gene_1
Genes (52): XKR5, ZNF107, VGLL3, TUBB3, ZBTB12, TRIM25, USP2, ZCCHC18, TP53TG3F, ZNF705D, TMEM240, UPF3A, UFD1, TRIP13, ZNF200, ZNF679, TSPAN3, TRIM74, ZFP14, CNOT12, TMEM252, ZIM3, ZNF496, VPS4A, VWA3A, LHFPL7, WWP2, ZNF750, TNFRSF18, TOP3A, ZNF735, ZNF446, UBE2M, ZP2, ZNF281, ZNF761, ZNF813, WDR1, USP17L27, ZBTB45, TMEM18, ZNF565, VASH1, TRMT9B, TMEM129, ZNF541, TTYH1, USP17L12, YPEL1, UCN2, TUBA8, TPI1

Column: 41586_2023_6173_MOESM1_ESM.pdf-14-Unnamed_0
Genes (77): ANKRD36, CD99, HSFX2, DEFA5, CYP2D6, PRAMEF10, POTEB2, CHRFAM7A, NUPR1, FAM178B, VAMP7, CNNM3, GOLGA6L9, ZSCAN2, RGPD5, H3-7, CFC1, RUMY3, LIMS3, SYT15, PDXDC1, FAHD2B, IL27, TPRX1, SELENOW, TRIML1, RRP7A, BOLA1, TSPY8, FAHD2A, WDR73, ARHGEF35, ERV3-1, GOLGA8N, CNNM4, ZBED1, CD2BP2, NMB, PLCXD1, BSPH1, LILRB5, USP51, PRAMEF2, SEMA4C, IL9R, ZNF658, SHOX, PRAMEF4, SULT2A1, GOLGA6L4, CRLF2, PCDHB16, GTPBP6, IZUMO2, PNMA6A, NECAP2, EIF3CL, CDK11B, CTAG1A, PRAMEF8, LMAN2L, CRX, OR4M1, RUMY2, LIMS4, NTAN1, PRAMEF27, HNRNPCL1, NOTCH2NLB, SSX2, RRN3, AKAP17A, SLC5A10, NDUFAF8, SLC16A8, ZNG1F, ANKRD36B

Column: 41586_2023_6173_MOESM1_ESM.pdf-14-Unnamed_1
Genes (76): PARN, SLC5A2, PSRC1, H2BC18, CLN3, AGPAT2, NOB1, BBS5, SPACA5B, TRIP13, ALG10, VWA3A, CATSPER2, MTLN, SPATA18, DCUN1D4, NOTCH2NLC, IGSF6, ASXL1, EPN1, RPIA, COL6A2, TSEN34, THY1, OR4Q3, PTK6, SGCB, ZFP82, FASTKD1, UGT2B28, LCN15, ZFP14, ZNF705D, BDP1, CELSR2, GABRD, SSX4B, KLHL41, PRAMEF5, FAM156B, SPATA21, NOTCH2NLR, EIF2AK3, ZNF750, EGFL7, RUSF1, SEC11A, CES1, MCCC2, NBPF19, SBK1, SOHLH1, HIC2, GSX1, USP2, EPHB3, AQP12B, PDX1, ATP6V0E2, SARS1, APOBR, NPHP1, FOXI3, ABT1, OR4N2, LSS, ISLR2, CYP2A6, OPN1MW3, BHMT, DEFB105A, MPV17L, ZNF716, SULT1A2, FCGR1A, ZNF200

Column: 41586_2023_6173_MOESM1_ESM.pdf-15-Gene
Genes (61): MYEOV, TSPY3, CCL3L1, ZNF75D, GPRIN2, RCC1L, OR4K1, ANTXRL, TPTE, SULT1A4, OR9G1, NSUN5, RBMY1E, DDTL, SULT1A3, SPDYE13, PDPR, DUSP22, NBPF9, DEFB105B, OR4K2, BFAR, SPDYE2B, PRAMEF18, TMEM121, RBMY1A1, EMB, RBMY1B, STRC, COL6A1, MRGPRX1, CRIP2, EIF3C, TMEM191B, DMRTC1B, GGTLC3, TSPY9, FRG1, TBC1D3I, ZNF449, GSTT4, CYP21A2, CLPS, BOLA2B, LAIR1, TSPY10, TEDC1, TPSB2, OTOA, CRIP1, ATF7IP2, XAGE3, PLA2G10, CT55, NPIPB12, METTL9, TSPY4, SPMIP9, CORO1A, RBMY1D, TSPY1

Column: 41586_2023_6173_MOESM1_ESM.pdf-15-Gene_1
Genes (70): SMN1, ORM1, PRR23D1, GRAP, XAGE1A, UPK3BL1, SPAG11A, PICK1, CGB1, FRG2, GPAT2, MBD3L2, SIGLEC14, NPIPA1, DEFB106A, TRIM64, FAM90A1, PLG, LRRC37A, ANKRD23, OR4F17, BOLA2, DEFB4A, TBC1D3, SPATA31D1, DEFB107A, CKMT1A, C4A, GOLGA6L1, GAGE2E, POLR2J, LILRA4, PSG1, CLEC18A, POTEB, PRR20A, CT45A1, CCL4, PRAMEF11, GOLGA6A, CXorf49, NPY4R, GOLGA6L10, KIR2DL1, ETDA, RASA4, FAM86B1, OPN1LW, SPDYE2, GYPA, ARL17A, OR2A1, NOMO1, H4C14, ZDHHC11, RFPL4A, GGT1, SLX1A, TRIM51, AMY1A, NBPF1, SMIM10L2A, ANXA8, DEFA1, FCGR2A, TRIM48, LILRA6, TRIM43, NUTM2A, DEFB104A

Column: 41586_2023_6173_MOESM1_ESM.pdf-45-Gene
Genes (76): ESRRG, PTPRG, ALK, ADGRB3, TBC1D32, COBL, TFDP2, NELL2, WDR27, SLC35F4, PDE11A, CENPP, VWA3B, FAM107B, TYW1, USH2A, TMEM132D, SLC4A10, ITPR2, SPOCK3, PTPRN2, ABTB3, RGL1, KSR2, RAB3C, ASTN2, LRMDA, LHFPL3, KLF12, SUMF1, SLC39A8, DOCK9, DNAH11, PDZD2, MUC19, GRB10, MACROD2, SHANK2, SCLT1, ANKS1B, LDLRAD4, TMTC1, DMXL1, HSD17B12, ATP2B2, MGAT4C, CDH12, PLXNA2, ARHGAP42, AGBL4, LRFN5, VWA8, SLC25A21, NTRK3, PIBF1, MLIP, PLD5, FHIT, XXYLT1, NALF1, MAGI2, CCDC91, HTR4, NELL1, FAF1, C12orf42, TRPM3, PBX3, SEMA3A, NUBPL, TBC1D1, SPATA13, TSPAN8, MSR1, LDB2, GABRB2

Column: 41586_2023_6173_MOESM1_ESM.pdf-46-Gene
Genes (83): CDH13, GRK1, DLC1, CHODL, FIGN, INPP5A, PACS2, NRF1, RGS7, OBSCN, STIM2, BORCS5, CHRM2, FAM78B, RFX2, STK32B, CCBE1, MYRFL, NEB, PPP2R5E, UPP2, PCBD2, ARHGEF3, GPR176, SH3RF2, NWD2, TBX15, INPP5F, TPTE2, MCPH1, DMXL2, ANKRD30A, ANO3, WASF3, PRKCA, NUDT3, CEP89, MATN2, EVL, ATP8B1, NOL10, GLB1, MFSD1, PCSK6, LARP1B, MARK3, PEX7, STXBP1, NTNG1, KCTD16, SNX13, FGD4, DYSF, ST18, PRMT8, DDR2, TDRD9, CRACD, FGD6, SEPTIN9, SEMA4D, GPC6, WDR64, CNBD1, TECPR2, AKAP12, MUSK, RIMKLB, ACAP2, TMOD3, TAX1BP1, SLIT2, ARHGEF12, RELCH, CXCL13, FER, CNTN1, LPP, SVIL, EPHB2, GRAMD1C, TRIM44, ESYT2

Column: 41586_2023_6173_MOESM1_ESM.pdf-46-Gene_1
Genes (74): RMDN2, ABCB11, CABCOCO1, AGPS, CRTC3, COL12A1, RPS6KA2, ZHX3, SLC38A9, TACC2, PTCHD4, ADGRL2, RBM19, GLI3, UBASH3B, NECTIN1, MEGF11, CCDC73, STOX2, RAI14, ADGRF5, PRKCQ, KLC1, STRN3, PPP4R4, DOCK2, ARHGAP25, UST, FOXO1, PTPRA, METTL8, FBXO42, ZSCAN5A, CACNA2D2, TMOD1, TIAM2, BTD, RBM26, UNC5C, CDC73, GALNTL6, TCF4, SLC16A7, NR3C1, PDE4B, ELF1, ARL15, DPH6, HK1, ZNF236, AUTS2, ZNF678, KIRREL3, NUP205, PTPN3, CAMTA1, TRPM7, DST, PPP6R3, AGAP1, FBXO34, MAPK4, PRDM5, FRS2, TNFAIP8, SYNPO2, ZNF717, CNTNAP4, PRKCB, RIN3, PPARGC1B, REEP1, SFRP4, CEP43

Column: 41586_2023_6173_MOESM1_ESM.pdf-46-Gene_2
Genes (65): DRAM1, PLEKHG4B, OSMR, CERS3, NMNAT2, CSRNP3, NDUFA12, MCUB, SYK, ENAH, SEL1L2, U2SURP, AP2B1, SNED1, PLXNA4, SEC63, DYNC2I1, HHIP, ARHGEF10L, EP400, ATP2B4, PRTG, ROS1, KMT2E, ECPAS, CHL1, AJAP1, SOBP, GPR141, CD163L1, MAML2, PEPD, QSER1, PSMD14, MME, ERI3, RAD54L2, RABGEF1, SLC35F1, PTK2B, DCDC2, SIDT1, BAZ1A, MED12L, CRYL1, CNOT4, BRF1, HIBADH, NNT, EFCAB13, SEMA6D, PHIP, CD109, SLIT3, USP47, STPG2, ACYP2, PSD3, PRTFDC1, CERT1, PLAGL1, ELOVL6, NTM, COA1, SLCO3A1

Column: 41586_2023_6173_MOESM1_ESM.pdf-46-Gene_3
Genes (69): PTPRM, SLC24A4, PPP1R13B, DDX60, ANK3, CEP83, MTAP, KIF26B, ERBB4, PRMT3, GARNL3, BACH2, RCAN1, GLT1D1, EXT2, RAB3GAP2, RUNX2, PGR, RFX7, ATR, EVA1C, DOCK1, UPF2, RFTN1, C6, DAPK1, AK8, EXOC2, UNC5B, SLC2A13, NRIP1, KDM2B, NALCN, SPECC1L, NR1H4, ADGRA3, DLG5, DEPDC1B, C10orf90, C1GALT1, DDX46, ATP10B, GRIN2B, PUM1, EBF2, CHFR, CASZ1, UBE2H, ACOT11, GALNT9, KCNJ6, RGS3, OR3A2, ATP2C1, RNF17, PRR5L, PHLDB2, ADAMTS18, MGAM, PHC2, COL28A1, SRGAP3, PGAP1, HDLBP, PAMR1, CRACR2A, HSF2BP, CRY1, RIPOR2

Column: 41586_2023_6173_MOESM1_ESM.pdf-47-Gene
Genes (81): ONECUT2, SMOC2, CALN1, LARS2, ANKMY1, REPS1, POFUT3, DNAJC16, TMTC4, SLC22A2, USP3, SLC6A6, ASRGL1, TRMT44, KRT8, IQSEC3, CCM2, LNPEP, NIM1K, KATNBL1, GPR137C, IBTK, CDYL, RAB3IP, NT5DC3, ST3GAL4, VAPB, RHPN2, DGKI, LMX1B, SLC17A8, IL1RAP, CLIC5, KLHL27, SNX27, EXOC1, DAW1, RAG1, ZDHHC14, RRBP1, FBXO15, SLC39A11, SLC1A3, PLA2G4A, CD200R1, SH3GL2, PPIG, USP50, MYSM1, OPCML, GPM6A, UMAD1, GLYATL1, ZNF248, MEGF6, IL2RA, CHSY1, CFAP97D2, GLT8D2, NDST1, NXN, FNBP1, POLE, FREM2, NUP107, GMDS, EIF5B, SPTAN1, PCSK5, COLQ, NIBAN2, STIL, NKAIN1, AAGAB, JPH2, RYR2, SZT2, PFKFB3, POU2F3, ANKS1A, LRRK1

Column: 41586_2023_6173_MOESM1_ESM.pdf-47-Gene_1
Genes (77): SLC36A1, NBL1, FANCI, SLC9D1, TSPAN11, SACK1B, CCDC60, KLHDC1, CPNE2, SGSM1, GCC2, ARPIN-AP3S2, RELL1, NOSTRIN, PPP6R2, ELOVL5, ZNF483, RFX8, MAPK10, NEMF, ADCY10, USP36, ZNF318, ZNF827, ME2, NKAIN2, OSBPL1A, STIM1, TPD52L1, SYNE3, KCNAB1, ADAMTS14, PDCD10, HIVEP2, CMTM8, MAPK8IP3, MLLT1, PKHD1, STARD3NL, SLC13A3, SPG7, POLK, C14orf132, EPHA7, PATJ, EVC, SORBS2, SDHAF3, CROCC2, THAP4, FBRSL1, B4GALT5, TDRD7, CAMKK2, PIEZO1, ACSL3, FAP, ATXN7L1, ZNF804A, HDDC2, SLAIN1, AHRR, TP53BP2, FANCM, CYP2C9, ATL2, CWF19L2, RPGRIP1L, CPT1A, TANC1, TMEM132C, ARSJ, EBF3, ZNF713, NAALADL2, SCARA5, MTHFS

Column: 41586_2023_6173_MOESM1_ESM.pdf-47-Gene_2
Genes (67): MCM9, CTNNBL1, SNX1, USP28, SLC17A5, PRKCZ, NRDC, CHSY3, CACNA1I, ADTRP, ADCY9, GRAMD2B, DENND2B, CFI, NT5DC1, HIF1A, GNB5, MTDH, STK32C, RAP1B, AP3D1, RAF1, SLC38A1, NSL1, RASA3, SERPINI1, CPB1, GRK7, ORC5, PTPRR, ACOX3, HSP90AA1, KCNQ2, SYNE2, KLHL23, GABRA5, SLC28A3, COL27A1, SH3BGRL2, RASGEF1A, SPATA22, CAMSAP1, CCDC148, SLC6A3, CRMP1, SPC25, VIPR2, GABRG3, ARHGEF7, ST6GAL1, MOV10L1, KDM4C, KCNMB4, SPTB, PGCKA1, DISC1, CYP4Z1, AKNA, AGPAT4, NR2C1, ACSF3, ATP1B3, STXBP6, NCAPG2, NLRP5, UBXN7, AP3S2

Column: 41586_2023_6173_MOESM1_ESM.pdf-47-Gene_3
Genes (59): YAF2, ADARB2, AGFG1, PNPT1, MAGI1, PIK3R4, RFLNA, SLC5A8, EFEMP1, RAB31, NCAM2, GOLGA3, GFM1, STON2, BRD1, NAF1, DNAH9, CD226, ADGRV1, CHST11, SEC24A, SLC5A1, CD82, HSD17B3, SLC28A1, RBM47, SEC23IP, C6orf89, PRRX2, MTMR7, GPD1L, AOAH, GNPTAB, USP53, WNT3A, STK38L, PRKAA2, CAPN13, SP3, DAP, ACMSD, SCGB2B2, MAST4, ABCB5, ACTN1, HS3ST2, DAPK2, APOLD1, SACM1L, ALDH1L2, SLC22A3, SKAP2, MRE11, GOLM1, PDK1, EPRS1, CTDP1, DOP1B, WDR25

Column: 41586_2023_6173_MOESM1_ESM.pdf-48-Gene
Genes (86): ATG4B, LAMC2, PPIA, ULK1, RAD54L, GRIP1, UGCG, ME1, ZNF578, ASB7, DHRS3, INTS13, POMT2, RAB11A, DAB2IP, CFAP210, HACL1, ACKR2, POLG, RABL6, CBX5, HCFC2, TMPRSS4, PRKAA1, KLHL25, C2, ZNF670, ECM2, SHC2, CFHR4, TRPV3, FLT4, PRRG4, PLCH2, ERMARD, CUL9, CDC16, RNF11, LRP3, TMEM242, SLC12A5, BBS5, CAMK1D, PON3, EDRF1, TMPRSS13, FGFR2, FAM234A, ACTA2, DHTKD1, PLCXD2, CPAP, PTDSS2, CTXND1, ZNF567, TM7SF3, IKBIP, SPMIP11, NACC2, LYSMD2, NCAPH, PIWIL1, DDX24, ZNF124, SSBP3, SDHA, SH3BP4, FGGY, ZBTB7C, TTLL8, ZNF439, TM2D3, DDX50, MGA, C2orf76, PPARD, AKAP19, SPG21, SLC25A25, SULF2, PNPLA1, ZNF487, PROX1, ZNF423, TCERG1L, BLVRA

Column: 41586_2023_6173_MOESM1_ESM.pdf-48-Gene_1
Genes (82): PRPF8, AXIN1, MOB3B, NBPF3, RNF168, F13B, TNS1, BLZF1, AK5, CYBRD1, TMEM248, SFMBT2, ATP13A4, PGBD5, ZNF605, PLXNB2, CCDC32, FSTL4, YARS1, AHNAK2, GRID2, DFFB, EMC3, COL5A1, PPP1R2, PASK, URI1, TCP11, NME8, HCN2, UGT3A1, PTRH1, RARRES1, NCK2, FBXL17, BEGAIN, SCTR, GLE1, DNAJC12, HGD, COQ8A, SEC14L1, SCG3, NSG1, NUP37, PLA2G7, COL4A1, CFHR5, GDAP1L1, ANKRD10, USP8, ZNF790, PDCD6, SH2B1, FGL1, TCF7L1, RAB37, DCAF12, ZNF385B, CLPB, TFRC, KIF19, NCF2, OAS3, APH1B, KIF5A, SEC61A2, TCP11L2, MLPH, ADCK1, ZNF618, MEP1A, VWF, RAP1GAP2, SLC35E3, GLDC, SEPTIN2, MAPK9, CRY2, NUS1, TNFSF8, GPR107

Column: 41586_2023_6173_MOESM1_ESM.pdf-48-Gene_2
Genes (68): EXO1, POC5, SPAG16, MTFMT, AMPH, YIPF1, CCDC88C, PDXK, RAB40C, NOXRED1, SULT6B1, GPI, SNRNP40, CPNE5, CCDC138, GINS3, EDIL3, MTHFD1L, PMP22, CLPTM1L, GMEB2, SLC13A4, SRP54, G3BP1, S100PBP, KIN, METAP1D, SERPINB12, B4GALT4, PTPA, ADRA1D, CAPSL, WDR89, MIGA2, MAML3, PATL1, GABRB3, MTUS1, ADAMTS17, PAIP1, SPATS1, CCDC82, ATPAF1, PIP5K1C, CCDC69, STMP1, WDR1, EGFR, RAB18, ABCA1, SMC3, BCL2, C5orf34, ANKLE2, RNASET2, SCLY, EYA2, RHEX, MYH2, STX11, DDX1, RRP1B, PAQR8, D2HGDH, PEX14, VNN1, NUCLEOLIN, OAS2

Column: 41586_2023_6173_MOESM1_ESM.pdf-48-Gene_3
Genes (71): VIPAS39, ALDH1A3, CEP170B, WDFY2, SHISAL2A, UBE2D4, ANKDD1A, NCKAP5, GAL3ST2, HSPBAP1, OTULINL, GABRA1, XPR1, PTPRT, WLS, BCAT1, BRPF3, CEP41, GALNS, PROSER1, RORA, KIF1A, METAP2, ARHGAP5, DNAI2, NLRP11, NETO1, EIF2AK2, RNF214, C5AR1, VSTM2A, PALD1, DNAJC5, PXDN, ATP1A4, NLRP4, SCARA3, CASP8AP2, RASAL1, ACAA2, GLRX3, SHPK, NPHP3, BMP7, GRIK3, CNTN6, PTGR1, HABP4, CYP19A1, VIPR1, VSTM2B, PARP1, DYNC1LI1, CAP1, BBS9, CEP164, ESPNL, CCL28, PSME3IP1, ENG, SMIM41, CLEC1B, PPA1, CCNT2, CDH6, WDR88, PPP1R7, ANO7, SLFN12L, PHF21B, SORCS2

Column: 41586_2023_6173_MOESM1_ESM.pdf-49-Gene
Genes (86): TMEM138, FBXO4, AHNAK, MYH1, MORN3, MLC1, SYNE1, ARHGEF16, CACNG8, SLC8A1, ZNF350, SCHIP1, UQCRH, EDARADD, LAMTOR1, LYZL2, RDH10, CTNS, OPTC, MS4A12, C4B, CREB5, ZNF778, HTATIP2, MANSC1, DMBT1, BTN3A1, SLC11A1, CAMK2A, TM4SF19, TMTC2, COMMD9, EPC2, OR5AN1, PGAP6, TOGARAM2, SKA3, SPATA45, ATP6V0A4, XRCC3, ENOX1, ABCG4, ABCC4, TTC22, SLC31A2, CACNB4, P2RX5, CDH15, BTN2A1, SLC23A2, SLC10A7, PLCZ1, RASGEF1C, GALNT8, VPS16, ABHD10, SNRPA1, LRIT3, DOCK5, ALG12, RAD52, ZNF184, FEM1B, DLGAP2, TMPRSS7, FMN2, IL17RA, RARG, BOK, TMIE, GRM4, FRMD1, TP53, GPR132, IMPA1, CPNE7, ASB1, UBE2V1, ANKRD66, RNF6, DHRS12, GSG1L, KLHL41, PPT1, MKRN1, PGAM5

Column: 41586_2023_6173_MOESM1_ESM.pdf-49-Gene_1
Genes (82): OAZ2, CACNG6, FAT3, SDC3, MMP21, XAF1, CSAD, PXMP2, SKI, HTT, PWWP2B, CLDN14, C5AR2, ZFP37, PRODH2, NCS1, SH2D4A, PRELP, SQOR, PLCB1, CD300LF, ARPP19, CABP1, UCK2, TTC29, DISP2, MTA1, A2ML1, SCD5, DSCAM, TBC1D4, TIMP3, SYT9, ERC2, ATP2A3, CIDEC, OMD, MICAL3, TXN, USP44, NCAPH2, RLF, TRPM8, BTN3A3, SHC3, CELF2, CAPN11, TRABD, HELZ2, SGPP2, TENM4, FBN3, TARBP1, FGF12, NUDT2, CDC42BPB, C1orf87, PTGIS, MCM3, ZNF84, STK25, MAPK13, CACNA1E, ANKUB1, DDX27, PCOLCE2, RRAGC, LYLDT1, SCGB1A1, MMEL1, EHMT2, ST6GALNAC6, RGS17, ST6GALNAC3, NLRX1, QSOX2, ZNF30, SH3GLB2, PCLAF, SLC12A6, HS6ST3, TRAF6

Column: 41586_2023_6173_MOESM1_ESM.pdf-49-Gene_2
Genes (71): SYT2, PAK1, R3HDM4, DCLK1, SLC17A2, CCDC197, MITD1, PRKG1, SLC67A1, GSTA2, RIMOC1, ANAPC5, SLFN11, CD9, ARHGAP24, UHRF1, HTR3B, SWI5, UPK1B, GRHL1, SPICE1, ACAN, PIK3R6, SELENOO, GRIK1, MMP8, CCDC127, RTL1, PRDM15, CFAP107, MARCHF3, PTPRD, KCTD7, PLOD1, SLC27A4, CCT2, GTSF1, KLHL30, SLC19A2, AKR1C8, COMMD2, STOML3, SULT1B1, PLCB4, GFPT2, MPHOSPH10, PALM, AFF3, PCDH15, MYO1G, SGCA, PCLO, VPS11, CANT1, GRIN1, CARD6, RIGI, DCBLD2, SPRR2E, CBFA2T3, SSBP2, HTR3A, USP2, MYO1E, RIOK2, ASGR2, CYB561A3, URM1, MYH13, MYO1D, SERINC2

Column: 41586_2023_6173_MOESM1_ESM.pdf-49-Gene_3
Genes (67): DAPP1, KRTAP5-11, SLC37A1, DYNC2I2, MCEE, DOCK10, DRICH1, NDUFA10, BAG3, GK5, PTPRK, NUDT7, STARD7, STAC, SLC1A4, CAB39L, ROBO1, SYCE1L, GRM6, NOM1, RNF114, RPH3AL, PGAP2, PDIA6, PHRF1, CCR9, WRAP53, C4A, MFAP5, CHD1L, ATP5PO, KIRREL1, MAN1B1, HK2, OSER1, MCRIP2, RIN2, RPL30, DEGS2, SDK2, SVIP, RBFOX3, UPF3A, NHLRC3, DPAGT1, WRAP73, ADAMTS2, ARID1B, ACVR1, MRPL30, CFHR2, GLOD4, MBD5, ABHD17C, PDGFD, HBM, PLD4, KLF17, EPHA5, MMACHC, P2RX3, SLC6A18, DENND6B, ARID3A, HTR6, CLIP1, EXOC3L4

Column: 41586_2023_6173_MOESM1_ESM.pdf-50-Gene
Genes (86): IL17F, NLRP7, RDH5, MARCHF9, SCARF1, IQGAP2, C22orf42, RIPOR3, FIZ1, DPYSL4, NT5C1A, RNASE11, CIMAP1D, BCL2L10, GJA9, HMBS, MVD, FIGNL2, HOXA1, MFRP, HPCAL1, CA6, ZFYVE28, KLHL29, TSEN2, BTBD2, REDIC1, RRP9, FAM240C, DYNLT2, SMIM29, FRMD4B, CFAP300, ZNF80, DRC11, USP10, NUDT14, GATD3, HFE, INF2, MAB21L4, RILP, TERT, SLC22A31, GLIS1, RPL26L1, ZNF860, RASGRF1, OR10G3, PPIB, PRKD1, NME4, PITPNC1, CPAMD8, BEST4, NPDC1, MTCL1, ITSN1, ZBTB12, FSTL3, ZNF579, TFEC, SLC7A10, BSX, CDT1, GPR35, TMC6, TRIML1, PARVB, CRIP3, ATG101, SNX22, LSM2, FGR, MBP, FLG2, SMOC1, ADGRA1, DECR2, SFXN5, SRSF6, RET, HMGA1, SHISAL1, GJC2, SLCO1B3

Column: 41586_2023_6173_MOESM1_ESM.pdf-50-Gene_1
Genes (82): POU2AF3, BMF, COL1A1, SHLD1, PURB, CFAP90, GAS1, APOC4, TMPRSS15, HSPA1B, SPRR2D, SNAI3, NEU4, CFAP74, SCUBE2, CLDN8, HDAC4, MRPL28, XDH, ZMIZ1, TMEM247, NRP2, NPBWR1, FFAR1, SLC16A11, C15orf61, CCDC170, HBZ, ANG, TRRAP, ATP10A, GRM2, ZNF615, SLC47A2, PABPN1L, SELENOS, TMEM239, PRSS57, CNTLN, MRM3, COLEC12, GALP, KRT18, POP4, MIXL1, NGB, PRDM11, SCGB2A2, TRPC4, HERPUD1, MAMDC4, RTP5, VGLL4, PRRT4, PANX2, KRT6C, FAM131B, NKX1-2, ARSA, TSPYL4, SLC41A3, PGA4, DEFB108B, RFX3, NACAD, MRGPRE, OTOS, POLRMT, SAPCD2, CPA1, TLK1, PCED1A, TLCD3A, CIZ1, TTC39C, RPH3A, ACOT6, TRAPPC2L, ARHGAP22, EPB41L3, CNDP2, NFATC1

Column: 41586_2023_6173_MOESM1_ESM.pdf-50-Gene_2
Genes (69): DORIP1, SIAH3, HNRNPA1, COL4A2, ABCG1, HSPA1L, PRB3, ORM1, CYP4F8, SAR1B, DUSP26, B3GALT2, GABARAPL1, KNSTRN, GKN1, CCDC163, OR3A1, RNASE4, PREX2, APCDD1L, MAP3K19, SLC6A19, SLC22A7, NOS1, CFAP157, BLCAP, MMP9, POLR3G, CRIP2, DTD2, CATIP, C1QTNF5, KRT6B, PTPRH, MAPK11, DDX51, HIVEP3, CNPY3, APP, NHSL3, MRPS26, MMP17, PPP2R2C, DNAJB6, ABHD12B, RASGRF2, BMPER, SYT8, BSG, EEF1AKMT3, SEMA5A, CTU2, CDH4, RNF166, EMC4, ENTPD2, SAFB2, ARHGAP8, PLA2G2D, SNRPN, KIAA2013, PRIMA1, CLEC12B, SOX8, CFAP61, CCDC9B, PRICKLE2, SLC38A8, KLF18

Column: 41586_2023_6173_MOESM1_ESM.pdf-50-Gene_3
Genes (71): CTR9, CHRM3, SLC25A35, WFIKKN1, GREB1, RPUSD1, PROSER2, CYP27B1, RPUSD2, HSPA1A, MON1B, CREG1, UBE2T, NAGK, VAV1, ROR1, SACS, RAB11FIP3, RAD18, OSBPL9, PIK3R1, NPW, MED8, MMP1, GLT6D1, DUSP7, C1orf21, METRN, UNC5A, CYP24A1, CRELD2, ST6GALNAC4, EFNB3, NOC4L, EFCAB8, AJM1, COPS9, PGA3, DPP7, OR4D9, EN1, PRXL2B, SMYD3, ACSS3, CHD5, SMPD3, SURF6, SLC25A29, UAP1L1, PHGR1, PDCD1, BLOC1S1, GJA10, NCR1, GCH1, ATP4A, EDF1, SRMS, SAP18, SLC2A8, NFE2, RGL4, HRAS, MYCBP, METTL1, CCDC183, PRSS50, GOLGA6L4, SZRD1, C3, EIF5

Column: 41586_2023_6173_MOESM1_ESM.pdf-51-Gene
Genes (22): GPR32, PPIAP40, COTL1, METTL26, SLC44A4, IQCF5, TNFSF14, OR1E2, CCNG1, OR4D11, IFNA10, KRTAP10-4, KRTAP10-5, RANGRF, CAPN15, SMARCA2, H1-5, FGF1, GAK, KRTAP25-1, LCE5A, CRCT1

Column: 41586_2023_6173_MOESM1_ESM.pdf-51-Gene_1
Genes (18): DPEP1, OXT, C1QTNF9B, HBA1, RNASE2, H4C11, SPRR1B, CSNK2A3, FUT7, PHLDA2, AFAP1L2, H2AX, H1-1, ACOT7, NOTCH1, C12orf71, H2AC16, PPDPF

Column: 41586_2023_6173_MOESM1_ESM.pdf-51-Gene_2
Genes (20): PTGES2, CCL21, HBA2, MBOAT7, KRTAP13-2, KRTAP5-7, CLEC10A, KHDC3L, SYTL2, OR13D1, ABCA2, H4C13, CCL3, RNASE12, H2AC14, DPPA5, OR3A3, SLC43A2, ATXN2L, ARHGAP10

Column: 41586_2023_6173_MOESM1_ESM.pdf-51-Gene_3
Genes (17): GPR42, OR6B3, MRGPRG, OR1L3, ERC1, RNASE3, COX8C, SPRR2F, PCGF3, H3C11, WBP11, HBQ1, S1PR4, MTFR2, NDUFAF6, H4C12, H2BC14

Column: 41586_2023_Article_6173.pdf-3-KCNJ18
Genes (16): OR4K5, UPK3BL2, OR2A7, GOLGA6B, GOLGA6L6, POTEH, FRG2C, GAGE12E, RFPL4AL1, GOLGA8G, OR2A42, FOXD4L4, OR8U1, CTAGE4, SPANXA2, PGA4
